Paper: PMC8502897 (part 1 of 2)
Source: Rummagene, which extracts columns of genes from supplementary tables. Genes are given as human symbols even where the study used another organism, and not in the table's order.

Column: Table_2.xlsx-subtype_1-node1
Caption: Click here for additional data file
Genes (603): FRK, RAP1B, MAPDA, LDAH, RPLP0, RASD1, TNRC6A, FLRT2, ARL15, GCA, RPL7A, IFIT1, RPL26, AGO2, TNFAIP2, C1QA, RGL3, SLC11A1, CD53, NAPEPLD, DOT1L, EIF3I, STX3, S100A8, GTF2E1, WDR3, ME2, TLR7, SCML1, FBXO8, ORC5, PTPN1, GIMAP8, ITGB2, SLC2A2, CEP44, ABRAXAS1, IFNGR1, GMNN, ABL2, RNASEL, ANKRD50, HIGD1A, UTP4, EEIG1, CDK6, BMPR1A, INSIG2, C1QB, UTP3, DPM1, NDUFAB1, GNAI1, RBM12B, UBL5, EIF1AX, ATXN3, G3BP2, PEX12, SREK1IP1, NCF2, IRAK1BP1, BCL3, MRPL47, DYNC2H1, DEGS1, NANS, RPS2, NR1H4, METTL5, RAB18, FUNDC2, FCGR2A, PBLD, TACC2, MTNAP1, SLC35D1, CAPZA2, CR1, MRE11, RNF170, NUBP1, PLRG1, PRIMPOL, SELENOP, TCP1, CHUK, RNASE2, NIPA2, DNTTIP2, SQOR, PSPH, MEIS1, PROK2, CD68, RPS14, PLK3, CBR4, NOC3L, TPD52, RHOBTB1, VPS41, LIF, GUCY1B1, ERI1, MAFK, DGKA, ACSL3, ATOSA, GUCY1A1, UBE2J1, SKP2, LAPTM5, AKAP11, KLHDC2, CENPT, KLRG1, ERI2, VPS50, GIPC2, IL6ST, PSMD6, CNEP1R1, CROT, SLC44A2, REXO2, ARPC3, RAC2, HCCS, CLCF1, CYP21A2, EIF3J, CRLS1, NFATC1, KRCC1, PRPS1, CHST9, SDCBP, SEPSECS, GJA1, ELL2, PNRC2, NXF1, C7orf25, ARHGAP24, APP, GABPB1, IQGAP1, PIN4, RIGI, DDO, PPP2CB, MED18, SLC7A5, ALOX5AP, IRAK2, RHOF, HPS3, FCER1G, NSL1, BBS10, HPF1, TMLHE, CKAP2, ITGAX, GRAMD4, GIMAP2, WDR36, PSMD14, UBE2D1, GRK5, SLC25A28, ANKRA2, DECR1, STX7, TEFM, SLC22A4, OXR1, OR52N1, KPNA2, ATG4A, GTPBP2, TNFSF10, MFSD8, IFIH1, ATP5MC1, USP10, FGGY, SEMA6D, SESN1, ENTPD5, ADIPOR1, EIF4E2, PLA2G12B, RIT1, CD300E, UCHL3, RPL31, ETAA1, RND1, ABCC9, MKKS, RGS9, GLT8D1, MCMBP, EHHADH, RBMS1, MVD, MTMR6, CSF1R, MTHFD2, VN1R1, PGM3, DEPTOR, BLOC1S2, DDX18, NKTR, CYRIA, NUDT5, SLC38A9, CPM, DSE, CCNL2, TRIM40, OMA1, RNF6, PARP1, ELOC, LCP1, IPO5, CCNC, GADD45B, GJB1, PADI4, PRDX1, HACL1, HNMT, C17orf75, NAA50, CPED1, C8A, ALG5, PNO1, LGR4, MPC2, PPRC1, CASP7, ST6GAL1, SMU1, MPHOSPH9, GPLD1, GHR, BCKDHB, CLEC4E, GEMIN6, RPL27, IL4R, ACOT13, VAPA, IFIT2, HSPA13, SRGN, EDNRB, AEN, GRAMD1C, PGD, AKAP7, POLR1B, KLKB1, M6PR, GIMAP7, IDI1, SLC46A3, AIF1, SMURF1, SLC2A12, FREM1, HLA-DMB, TIMM8B, STX12, ATG2A, CMBL, GYG1, HAVCR2, HSD17B2, CNGA1, CHMP2B, ITPKC, NAT2, NDUFB1, TLR3, CAT, ABCE1, ATP6V1B2, MRPS33, HCK, METTL15, PRSS22, SELL, TIGD2, SNRPB, RPS27A, RNF144B, TIGAR, JAM3, LGMN, BZW2, GABPA, VIRMA, CASP6, CRIPT, C1orf54, PLOD2, ATM, ICAM1, TCN2, FOLR2, PSMD7, AFM, BCL6, RBM43, KBTBD7, ERGIC3, PEX2, ARHGDIB, HECW2, MECOM, CLCN5, CREB3L3, CALCRL, HPRT1, CDH5, COPS8, CTSL, SNRNP27, RABGGTB, CD163, TBC1D8B, EMCN, GTF2H5, CREBRF, BMPR2, GMFB, ADGRE1, FAM13A, GIN1, CDKN1A, KLHL27, ELL, TMEM140, MOB1A, KLHL21, GLIPR1, DCUN1D5, DDX60, SLC30A6, PUS10, CCNE2, AMD1, SLC71A1, ACOX1, HIBCH, NOP2, ATG4C, FASTKD2, ANXA1, LPAR1, NFATC2, CALU, LPCAT3, AASDH, HAO1, TBC1D19, CALCA, ASF1A, CECR2, CD86, CC2D2A, CPB2, DIMT1, S1PR1, LYVE1, DUSP5, IFIT3, SLC44A1, CCDC28A, HNF4G, CCNL1, RIOK2, MCUB, PNPO, PCTP, SLC1A3, SMIM14, SELENOT, UBA2, SRRT, RASSF2, TYROBP, LRIG3, RAB31, NAGK, APLNR, HAT1, ADGRL4, MIDEAS, OSGEPL1, LY6G5B, AKTIP, SFXN1, MPEG1, ACBD5, FGFR2, GTF2H3, SHOC2, TBC1D15, CA5A, CTBS, BTBD1, TXNIP, KDM6B, IFI30, NFU1, MAN2A2, RGS18, MAF, CYRIB, SCCPDH, KLHL24, TIMD4, EID3, IDH1, RASGEF1B, MAP3K14, LYN, MMS22L, RPA2, SLC7A1, DCAF6, ORC3, CYP27A1, RNF128, RMDN2, ABCB4, PLD1, CD93, NAT1, AGL, NIPAL3, NFYB, BRMS1L, MED28, PGK1, COMMD6, FRRS1, ADH5, MBTD1, MAMLD1, C3AR1, CETP, PLIN4, UTP11, VEGFA, KATNAL1, DNMBP, EPB41L3, LNPEP, L3MBTL3, IKBKG, AZIN1, SNRPD1, ADAT2, PPIE, COX6C, MME, DBT, TFAM, TNFAIP3, STK17B, ATP6V0B, CCNG2, HTR2B, USP36, IER3, CDKN1B, RANBP6, ACTR8, ACER3, SORT1, SELP, TNFRSF9, KRR1, ZC3H12A, CDH2, ATF1, DPM2, CCT2, GOLT1B, ILF2, MRC1, ACVR2A, RPL39L, RMI1, RAB8B, GSPT1, GTF2B, FGR, CCDC120, SEMA4A, PAAF1, ASB1, CHRD, ARID5A, ABLIM3, RALB, RAB21, RSL1D1, PRRG4, TRMT1L, ALDH8A1, BBX, TRIM15, TFB1M, MACIR, EIF2S1, SLCO4A1, FBXL4, PBDC1, RAP1A, HSPA6, PIK3R1, JUND, BMPER, TRMT10C, GNAI3, TRIM23, PTAR1, PLEK, PPM1K, ELF1, IFT25, PMM2, LDLR, TSLIG3A, ABCC4, SNRPG, SNAI1, DCLRE1A, BTK, SKIC2, COPS2, OCIAD2, NFKB2, NT5E, CEBPZ, NUP37, NCAPD2, GCLM, DCP1B, PLBD1, EEPD1, SLC35A3, CASP4, BZW1, NDFIP2, CSF1, SBNO2, DNAJA4, IFT38, BTD, RPF2, WDR82, DAGLA, SRFBP1, RTP4, ICAM4, FOSL2, PLPPR1, RNF125, PHB2, OARD1, MGAT4A, STRAP, RBM7, IGF2BP2, ARMC8, COX7A2, IPO7, TLR4, CBFB, RRAGC, HLTF, CFHR2, RAN, SCP2, FLT1, ABCA6, FBXL20, SWT1, TMEM60, S100A16, FANCL, PSMD12

Column: Table_2.xlsx-subtype_1-node2
Caption: Click here for additional data file
Genes (605): HAO1, SLC44A2, GTF2H3, IFT25, SPP2, RBMS1, BRMS1L, CETP, COX6C, ZNF33A, OCIAD2, KRR1, COPS8, YME1L1, ZNF780A, GTF2E1, EIF3I, TRMT1L, DECR1, KLRG1, PMP22, TMEM186, TMEM259, TMEM60, C1QA, ITGB2, NUP37, ZNF501, ARL15, PNO1, STX12, PHB2, TYROBP, UTP3, CALCRL, HNF4G, TNFAIP2, DYNC2H1, EDNRB, RASSF2, RASSF9, ITGAX, SLC38A9, SPPL2B, ALG5, GRAMD4, ZC2HC1A, TNRC6A, TMEM135, UGT2B7, GADD45B, PSMD7, METTL5, LBH, CASP4, PSMD6, TIGAR, PLRG1, UCHL3, SLC44A1, DCLRE1A, MME, GLYAT, PRDX1, RIGI, KATNAL1, ACOT13, REXO2, APP, GABPA, RPF2, DCAF6, WSB1, DDX60, TXNIP, STRAP, FMO2, CCNE2, SLC41A2, ZNF383, ATP6V0B, EIF1AX, INSIG2, LGMN, PIBF1, SBNO2, HLA-DMB, NAT2, SELENOP, PLD1, AKAP7, RPL39L, CROT, ATG4C, CD163, IRAK2, RRAGC, HNMT, JUND, HAUS1, MAN2A2, PRSS22, CYRIA, SRFBP1, NAPEPLD, DNTTIP2, RALB, PGD, ATXN3, SELL, RNF144B, CCNL2, HPS3, RSL1D1, ARPC3, GNAI1, DSE, CAT, KLHL27, MCMBP, TMEM140, TRIP11, MRPS33, HIGD1A, TIMD4, GIMAP8, PLEKHB2, RASGEF1B, CDK6, YES1, NPR3, TRIM23, IPO5, CEACAM19, GCA, OSGEPL1, SKIC2, PCYOX1, RAB8B, SYNPO2, RPS2, TADA1, RUNX1T1, SLCO4A1, LYVE1, NAALAD2, STX3, SNRPD1, UBXN11, UQCR11, VAPA, ELOC, ILF2, RIT1, SKP2, ST6GAL1, S100A8, PSMD14, HSPA13, SEMA4A, CSF1, PARP1, RTP4, ZNF382, JAM3, TIMM8B, CYP27A1, KBTBD7, BMPR1A, PNRC2, RGN, FLT1, SCRN3, FOLR2, UACA, CALU, CREB3L3, ZFYVE1, TLR7, SINHCAF, RPS14, LIF, HSPA6, FBXL4, TLR4, SNRPB, COMMD6, EIF3J, TACC2, TSPAN12, SELP, GIN1, ORC5, BMPR2, RNF170, NAT1, EHHADH, CDKN1B, SRGN, CTSL, CBFB, NFYB, ZNF570, TSPYL2, DBT, VPS50, KPNA2, RNF6, POLR1B, SHCBP1, HAT1, PPM1K, ATG4A, TGFBR3, C2orf42, TLR3, PCMTD1, SCYL3, ZNF611, RGL3, RIOK2, OXR1, STK17B, C1QB, TMEM165, SMU1, SNRNP27, CYRIB, MEDAG, RAP1A, SFXN1, MPEG1, SEPSECS, TFB1M, RPL27, RND1, GTF2H5, SESN3, FOSL2, IL6ST, ZFP36, IDI1, GTPBP2, WDSUB1, VSIG4, ZNF410, PSMD12, FREM1, GLIPR1, GRK5, WDR36, LCP1, FUNDC2, PPP2CB, LRIG3, CCNL1, PPARD, PTAR1, TBC1D19, SETDB2, SEMA6D, SLC22A4, THNSL1, PLEK, DCUN1D5, ABRAXAS1, SESN1, ZNF280D, NUBP1, NDUFB1, WDR82, CPED1, ZNF22, VNN2, RHOBTB1, CHUK, ERI1, RPLP0, GPLD1, VDAC2, PCDH18, RABGGTB, CHMP2B, NFKB2, CASP7, MAF, VIRMA, SLC2A12, GYG1, SLC11A1, GABPB1, TMLHE, ZNF701, TTPA, SLC7A8, KLHL21, TCP1, INHBC, TNIP2, MRPL47, PROK2, GUCY1B1, MAFK, MTNAP1, ZDHHC21, OMA1, PUS10, DDO, COX7A2, FGFR2, STXBP4, DPM1, SCCPDH, STX7, FBXL20, TFE3, S1PR1, PHF1, DNAJA4, UBL5, MECOM, IFIT3, EIF2S1, SWAP70, PNPO, ADGRE1, RBM7, ME2, RPS27A, M6PR, GSPT1, SH2D4A, CSF1R, IFI30, PEX12, TBC1D15, CDKN1A, RNASEL, SLC35D1, CD68, FBXO8, UNC5CL, RAB31, PLA2G12B, UGP2, NCAPD2, PBDC1, MAP3K14, PPIE, FGR, VPS41, CLCN5, COPS2, HLTF, CD93, CEBPZ, SDCBP, PGM3, RAB18, ATP5MK, KLKB1, IL4R, GUCY1A1, LPAR1, NXF1, EIF4E2, IFIT2, NAA50, LAPTM5, WHR1, ERGIC3, ELF1, RBM43, ZNF546, PSPH, UTP4, LYPLAL1, RAB21, RTP3, DPM2, HAVCR2, RBM12B, NR1D2, BCL6, SMIM19, NSL1, LYN, PGK1, NOC3L, TRIM40, ZNF420, NIPA2, KDM6B, UBE2D1, IFIT1, NFATC1, RUNDC3B, RAN, SLC7A5, VPS26A, GTPBP1, MED18, VEGFA, IKBKG, TOR1A, BBS10, CR1, SLC35A3, ELL, PLK3, RASD1, NT5E, SQOR, MPHOSPH9, SLC31A2, RMND1, WDR72, FRK, RPL7A, KLHL24, RNF128, ORC3, SLC2A2, EMCN, RPL26, NR1H4, BTBD1, ZNF521, SMIM14, SH3PXD2B, KCNJ8, TMEM88, PCTP, SMIM15, FANCL, AZIN1, TMTC3, LGR4, TNFSF10, TRAPPC4, IQGAP1, ZNF680, SMURF1, CD53, CHRD, IFT38, ZBTB41, HMCN1, PTPN1, XRN2, ADGRL4, TBC1D8B, SRRT, SNAI1, APLNR, HECW2, NUDT5, ITPKC, PADI4, MED28, TNFRSF12A, SLC7A1, NCF2, ASB1, CRLS1, TFAM, FAM13A, MRC1, RGS18, G3BP2, DEGS1, PTGR2, MMS22L, ATM, TUBB1, NT5DC1, GTF2B, DIMT1, CAPZA2, UBE2J1, CALCA, IFIH1, RAP1B, MEIS1, FLRT2, ZC3H12A, DNMBP, WDR3, ZNF772, SNRPG, MIDEAS, IFT81, SWT1, C3AR1, LDLR, FMO5, HPRT1, SLC46A3, RPL31, PIGN, CD86, ZNF780B, ELL2, NAGK, ZNF813, NANS, PRLR, C8A, RGS9, ZFP14, KRCC1, PIN4, MGST2, BZW2, UFM1, MAMLD1, NFU1, RMI1, RAC2, CPM, SELENOT, ICAM1, CPB2, PAAF1, MRE11, TST, ABCA6, ZNF322, GNAI3, HTR2B, TRIM15, IDH1, PMM2, CDH5, GJB1, PIM3, FCN3, NFATC2, HACL1, PPRC1, NDUFAB1, MGAT4A, PIK3R1, EEPD1, HIBCH, SCP2, TRIP10, MVD, ATP6V1B2, SLC25A28, GJA1, CLEC4E, TNFAIP3, LNPEP, NOP2, SORT1, RMDN2, UBA2, GMNN, PEX2, TRIM66, RNF125, TMPO, PLOD2, DUSP5, ACSL3, CASP6, HCK, ABCE1, RANBP6, DOT1L, TMEM217, TNFRSF9, EEIG1, CCT2, FCER1G, RPA2, SLC1A3, KLHDC2, MTHFD2, FGGY, BTK, TNFAIP8, GCLM, RNASE2, TPD52, RHOF, DDX18, SLITRK6, ICAM4, FAABTP, PRPS1, MKKS, GIMAP7, SHOC2, IPO7, BCL3, UTP11, TEFM, CDH2, MFSD8, USP10, GOLT1B, TRMT10C, FCGR2A

Column: Table_2.xlsx-subtype_2-node1
Caption: Click here for additional data file
Genes (866): DUSP5, ANKRD36, ZBTB21, CHST11, CYP4A11, PLRG1, ATF7IP, PSMD14, GJA1, VWA8, SRXN1, SLC7A1, EXT1, ITGB3, MINDY1, RRS1, MCL1, CBFB, MPHOSPH6, IRF8, RPS2, DNAJB5, SLA, STIP1, MED10, COPS2, BYSL, MRPL47, GLRX, RANGAP1, NDFIP2, PLTP, CD5L, SNRNP27, LYAR, MT1HL1, PTRH2, MRTO4, GLIPR2, FYB2, SLC1A3, MCUB, RPL27, VCL, RNF19B, LGALSL, EIF3I, ADGRE1, SOD2, ADGRL4, PPIE, SLC30A10, PRKAR2B, HOMER1, IVNS1ABP, BRMS1L, PFKFB3, TNFRSF1A, GLIPR1, MLF2, SCCPDH, CHRD, ATP1B3, RIOX2, WDR43, PMAIP1, AIF1, IL1R1, MT1B, MAP2K1, BROX, C1orf162, MMD, IMMP1L, MAPRE1, TIGAR, MTR, LDLR, CORO1C, ACSM2A, EPB41L3, ARL13B, AKAP9, ATP13A4, CGN, USP38, NPC1, SUOX, LILRA2, RNF128, GRPEL1, SERPINE1, PPRC1, RIOK1, RRAGC, COX6C, PGK1, KPNA2, IQGAP1, SLC2A14, MYADM, IL1RN, ADIPOR1, ANKAR, STC1, HMOX1, RORC, RBM3, HCAR3, AEN, POLR3C, ABT1, CD68, CHD1, PPP2R2A, MAGI1, MACIR, CSRP1, CDC37L1, RALB, DHODH, KDSR, STX12, WDR82, BIN2, EVC, MXD1, MPC2, MAGI3, ARL5B, EDNRB, ITPKC, LOXL4, HIGD1A, CNN2, HCK, DUSP14, C3AR1, ALAS1, TXNL4B, UFM1, BTBD1, MTMR4, CHSY1, NDUFAF4, HK1, EPAS1, TIMD4, BRIX1, GMFB, ORC5, CDKN1A, STX7, KRT18, AREG, DDX21, LYVE1, CYTIP, NIPA2, TDG, IL1RAP, ATP2B1, PGM2, ATP6V0B, SLC6A6, MYCL, RGL3, DBF4, DECR1, MFSD8, JAGN1, COPS7A, BTK, AR, PNO1, CD93, ARFGAP3, S100A12, PLK2, GDA, TNFRSF10B, HIP1, S100A8, PAK1IP1, EMP3, C6orf163, SLC30A6, SLC20A2, SMYD3, CLEC4D, SHOC2, PHLDA1, HAVCR2, CYRIA, BPI, STK17B, CHMP1B, DNTTIP2, PRPS1, ACER3, RAB3IP, ELF1, EIF4A3, ENC1, UTP15, USF3, PNP, MYC, EIF5, FOLR2, MCMBP, THBS1, RNF170, ANKRD26, RAP1B, MGAM, F2RL1, ANKRD28, BMPER, CETP, FTL, RAB21, GNAI3, CCT2, BCL2L1, TGFB1, SLC44A1, ERBB3, DPY19L4, CLDN14, TJP2, SEH1L, ODC1, KLF15, SNRPA1, DENND4A, RUBCNL, GNL3, RPA2, COX7A2, CDK2, RPL26, FBXO5, CLMN, CSF1R, TREM1, BAZ1A, DOK5, CREM, SLC16A10, NR2F2, NUP37, BLOC1S6, RPS8, NEU1, ACOT9, F3, MTHFD2, EZR, B4GALT5, STX11, S1PR1, RAP1A, KANK1, RAB18, RPS6KA5, SLC44A2, CFHR2, CXCR2, POLR1C, NIP7, CSRNP3, CRP, CD44, PTGS2, RAB1B, TFAM, HIPK3, DCSTAMP, TLR4, GOLT1B, PARP1, DAD1, IL18R1, M6PR, PLAUR, MT1X, MAFB, ARL15, SAT1, TRAPPC4, MARS2, CYTH4, MPZL2, SINHCAF, CRISP3, CLC, RND3, INPP1, MT1G, MAT2A, RIPK2, KIFC1, CXCR1, ADAMTS16, PDE4B, ADGRE2, CCNC, GTF2H5, NFIL3, SAMSN1, ZNF22, CFP, SDCBP, CSRNP1, RIOK2, PDE12, MLKL, MAFF, ABHD5, S100A9, GPR21, ITGB2, KLHL6, CGNL1, CD86, ETV3, TDRD6, IFNGR1, RCOR3, ABCE1, HSPA13, IFI30, RAB8B, LILRB2, STAT3, MB21D2, UBA2, UAP1, FCGR2A, SLC20A1, BIRC3, VAPA, VIRMA, CLEC5A, C1QA, IDI1, SLC35D1, TCP1, CR1, SNRPB, CCL2, NOP2, GABPB1, GCA, MPO, NOLC1, ORC3, RPF2, JUNB, PPARD, SELL, SQOR, BLID, GNA13, RNF213, NANS, BZW2, LTF, PUS7, NAMPT, RIPK4, FHL1, JAM3, SLC38A2, CTPS1, LONRF1, UBE2D1, CCDC71L, SERPINB8, MYO5C, EMP1, NEK10, HNRNPAB, HIVEP2, SRGN, CYP4A22, EHD4, WDR3, DKK1, HAT1, CCR1, CYRIB, DIMT1, EEIG2, EIF2S1, MAP4K5, ITPR2, CTSL, TYROBP, PEX2, HSPA2, COPS8, GREB1, ATXN7L1, CCL3, ALG5, HDHD3, RALGDS, AKAP5, UTP4, ANXA1, MOB1A, PPIF, UGDH, MMP9, ANXA5, ERCC1, URB2, UPP1, PITPNC1, FASTKD2, WDR36, LRP6, BZW1, AVIL, ADM, BLOC1S2, METTL5, BTG3, BLTP1, IDH3A, C10orf62, HIF1A, ETS2, CHMP2B, JMJD6, PKHD1, FLVCR2, DET1, GTPBP4, CUX1, PNRC2, OSMR, RAB35, ANKRD36B, UTP3, EMC6, SLC7A5, ICAM1, SERPINB1, AZIN1, S100A16, PPP2CB, BTD, NDUFA1, IL1B, GPR183, RAB5A, CNEP1R1, HLA-DMB, IL6ST, DCUN1D5, RAB31, RAC2, HECTD4, ARHGEF38, ARAP2, SLC37A2, SLC35A4, CLEC4E, HMGCR, RHOB, CASP4, KMT2A, PNRC1, NCEH1, NABP1, CSF3R, SOCS3, BAK1, CEBPD, IL33R, AMD1, CRLS1, ADAMTS1, CCNE2, RGS18, EIF6, SLC2A3, CCL20, TUBA1C, ARMC8, PGM3, TES, DBT, NOP58, PPARA, ATP7B, RAPH1, ASF1A, NAGK, ARHGDIB, MAP1LC3B, ACTR3C, SREK1IP1, TAS2R4, SLC3A2, PANX1, RANBP6, NOC3L, FCER1G, PIEZO2, GAS6, FLT1, SMU1, HAS2, CASP6, LRMDA, CRIPT, PELI1, RPLP0, FERMT3, IRF1, NUFIP2, SLC35A3, INSIG2, GABPA, TLR7, ECHDC2, RAB27A, DLAT, ADGRE3, KLHL15, LPAR1, DNAJB1, CCL4, GRN, ALPK2, ADAMTS4, WDR13, EOGT, S100A10, ATF1, RNF145, STRAP, NFKB1, ATF4, ACOT13, GREB1L, DENND2C, EIF4E2, TAGLN, PIM2, GUCY1B1, FPR1, CSGALNACT2, AKAP12, NFU1, COBLL1, ABCG5, ABCC5, ARPC3, GSPT1, BAZ2B, TAS2R13, SELENOP, CLEC4M, PRKAB2, COQ10B, BBS10, CEBPZ, TGM2, NKTR, IL2RA, RASSF2, PLEK, SORL1, LCP1, USP12, DSE, BCAT1, PSMD7, ABCA10, GPATCH4, SLC43A1, EMCN, SPSB1, ADAMTS9, SLC71A1, IL4R, SLC11A1, ARHGEF28, CPB2, LRG1, MT2A, NEB, LRRC8B, MID1IP1, DDX3X, TAS2R3, NOL6, PPP1R9A, DDX18, PGD, SELP, MME, PNPLA8, PFKFB2, TRIM23, CD53, MPEG1, FCN3, NDUFAB1, LNX2, ME2, CAPZA2, UTP11, RBBP8, GCLC, GCLM, PIM1, PIGN, CDK17, RBMS1, XRN2, ELF3, DKC1, PSMD6, PTX3, HLTF, CCL18, PIK3C2G, DAPK1, EIF3J, E2F4, FOXP2, CCNL1, IL18RAP, JMY, HCCS, MAK16, HK2, PTGER2, BCL3, CASP7, RNF6, RNASEL, ALMS1, RPL7A, CALCRL, RABGEF1, ZBTB20, MBNL2, NOC2L, DNAJC2, ABRAXAS1, MRC1, PIGA, SRSF2, WWC1, LHFPL2, DEGS1, ALOX5AP, NSL1, ERGIC3, CD58, CTTNBP2, HSPB8, SGK1, ACACB, CSF1, AMER1, POLR1B, TSR1, EIF1AX, RNF144B, REXO2, KRT8, ETF1, RIT1, PEA15, G3BP2, SLC38A9, LITAF, SNRPD1, CDC42SE2, TAS2R10, FGR, FCAR, MOGAT1, CALU, CXCL16, PAK2, PDLIM1, MAPK6, ELOC, SLC30A1, CPM, HSP90AA1, C1orf54, PLIN3, RAN, ONECUT2, EPHA2, FRY, C1QB, LBP, DCTN6, SOCS2, HCAR2, RNPC3, ERI1, NAA50, ENO1, FRMPD1, GTF2B, RABGGTB, MED28, CEBPA, OGFOD1, SORBS2, MTMR6, LCP2, SNCA, MT1F, LPL, HCLS1, OTUD4, SLC2A1, CTBS, PTPRE, MT1E, LRP10, CD300A, TAS2R20, HPRT1, RHBG, SBDS, RSL1D1, EIF2AK3, E2F3, ATG4A, PPBP, LRRC3, ATP6V1B2, ACSL3, TNFRSF1B, JOSD1, RNASE2, KIF23, SIGLEC9, GNL2, CMC1, SGMS2, IL1R2, PPAT, GLA, GRK5, ARL4A, IPO5, LPCAT3, IPO7, TBC1D15, FARSB, IRAK3, LTV1, CHI3L1, NRIP1, ARF4, IFT57, WDR77, FPR2, ITPRIP, C5AR1, TNRC6A, DNM1L, THEMIS2, BCL6, CD163, ISG15, CBFA2T2, GTF2H3, RANBP17, MT1M, THBD, NUBP1, ARL4C, TFPI2, NCF2, HSP90AB1, LYN, DDX56, SDC4, CA13, BHLHE40, KPNA4, MPV17, FGFR1, COMMD6, KLF4, DPM1, SHCBP1, PRDX1, TRMT10C, LDHA, FUNDC2, IL10, NOB1, GYG1, DUSP6, TSLIG3A, PDK4, SLIRP, PLOD2, UTRN, BCL2A1, SLC25A32, LGMN, KRAS, MT1A, LAPTM5, PSMD12, PPFIBP2, NAA15, SRFBP1, PRNP, LAIR1, TNFRSF9, CDH5, FFAR2, AGFG1, NECAP1, UCHL3, NIFK, PSTPIP2, CD274, LILRB1, CECR2, BACH1, ENTPD7, PHB2, NOP16, ILF2, ATG4C, CDC42EP3, PXDC1, MT1H, KRR1, TNFRSF10D, SLC7A11, CHIC2, PTPN1, LIPN, TEX10, SELENOT, L3MBTL4, CDK4, ANKRD22, ONECUT1, CD55, CCRL2, TLR2, TUFT1, MAP3K13, CHUK

Column: Table_2.xlsx-subtype_2-node2
Caption: Click here for additional data file
Genes (869): ACSL3, UAP1, MINDY1, JMJD6, CEBPD, PSMD12, CLEC4E, ONECUT1, PRDX1, LCP1, RIPK4, PARP1, PUS7, ZNF22, SLC7A11, SLC1A3, PELI1, TAS2R50, USP12, PTPN1, FFAR2, TNFRSF21, CD274, PFKFB2, BTK, IRF1, RNF213, LTF, RBBP8, TMLHE, BLTP1, CCRL2, RUBCNL, CSGALNACT2, DUSP5, CLEC4D, TDRD6, AKAP5, NOP2, DDX3X, ADGRL4, HSP90AB1, CD300A, EIF3I, NOP16, ZNF608, CASP4, UTP15, JUNB, GLIPR1, DAPK1, PPRC1, GNL3, CHMP2B, PPARD, RGL3, UBAP1, SPSB1, UGDH, MRC1, MYADM, PROX1, FHL1, WDR82, KDSR, XRN2, AZIN1, TLR2, UGP2, VCL, MCMBP, NABP1, RAB1B, SLC37A2, ENC1, SLIRP, RNF170, RPF2, DCTN6, MTR, HIVEP2, SLC16A10, C1orf162, PNP, VSIG4, RBM3, TNFAIP1, SOD2, CTPS1, LDLR, ABCG5, RSL1D1, F2RL1, KRT8, GNAI3, CD5L, HK1, TST, IL6ST, WDR3, GNA13, ICAM1, PLTP, S100A16, EPHA2, NRIP1, DNAJC2, SLC7A8, SDCBP, PMP22, ONECUT2, RND3, RPS8, SRSF2, SLC16A6, STK17B, SWAP70, ETS2, UBE2J1, NOP58, TAS2R4, NR2F2, INSIG2, PIGW, C1QA, S100A10, ARL4A, USP27X, TXNRD1, MPP1, TUBB1, HSPA2, DNTTIP2, TRIM66, CXCL16, DDX56, RILPL2, C5AR1, LDHA, MB21D2, BLID, PRNP, ZBTB20, RIOK2, MPHOSPH6, MFSD8, ERGIC3, PLRG1, TGIF1, DET1, CCL4, GABPA, CCL3, CNN2, PIK3C2G, TNFSF8, STK40, SLC2A14, MME, SLC44A1, SLC38A2, RNF19B, ZNF827, EIF2S1, CYP4A22, CORO1C, CYRIB, CD44, SNRPA1, RNASEL, PPIE, FGFR1, TMEM165, RIPK2, COX7A2, IQGAP1, CALCRL, ATP7B, SLC30A1, TUT4, NFIL3, BTG3, VWA8, CHD1, MLF2, RLF, PSMD6, MGAM, NOB1, ELF1, TUBA1C, TAS2R3, GPR183, EHD4, UTP11, GTPBP4, USP38, LRP10, DNM1L, LYN, KIFC1, TM4SF1, PPIF, F3, TRIM23, TXNL4B, SLC38A9, IFI30, FAABTP, NAMPT, SLC7A6, UBA2, KPNA4, MPO, GDA, COPS7A, EIF2AK3, SLC20A2, MT1A, CCL20, FOLR2, RPLP0, GREB1, BCL2L1, SPAG5, LAIR1, TDG, PLEK, SEH1L, CXCR1, SGMS2, IL1B, LRG1, PPBP, NCF2, LRRC8B, SPTSSA, CSF1, GRPEL1, CSF3R, EIF4A3, LPAR1, DAD1, SHCBP1, RHPN2, LHFPL2, ELF3, RASGEF1B, MRO, NOL6, MPZL3, AREG, ORC3, ACOT9, NBEAL1, KANK1, DDX18, CDKN1A, CD55, SUOX, SLC43A1, SMIM15, RNF214, PSMD14, PTGER2, NUBP1, RNF144B, UCHL3, MARS2, CNTLN, CPB2, WWC1, PPARA, CD86, GCLC, SMOX, PLAUR, IL1R2, RAP1B, CLMN, PBDC1, LITAF, ZNF214, ANXA5, MAFB, GAS6, DHODH, FLT1, AR, ADAMTS9, NFU1, CXCR2, STARD4, UQCR11, NOC3L, RANBP17, PRKAR2B, SINHCAF, SGK1, RGCC, ARL13B, RRS1, NOC2L, LGMN, CD163, SERPINB1, UBE2D1, VIRMA, RANGAP1, HOMER1, SLC4A4, RAB5A, SORL1, KIF23, MLKL, PEX2, LRP6, SLC7A1, PGM2, CCNE2, RNF145, ARPC3, NIP7, RYBP, TES, RIOX2, GSPT1, TNFAIP8, PAK2, ORC5, DEGS1, EDNRB, PNO1, CYTH4, CCDC59, TNFRSF10B, PLEKHA5, ABCE1, MAP3K13, MIDN, GLA, KRAS, DSE, SREK1IP1, ARL15, ZSWIM6, CUX1, XYLB, RPL27, ITPR2, TGFBR3, JAM3, RPA2, SLC3A2, CDK4, PGK1, HIPK3, HLTF, CDK17, MBNL2, FASTKD2, EOGT, IDH3A, RIT1, IL18R1, KRR1, TAF13, TJP2, STAT3, ZFHX4, SLC25A32, RPS2, MAPRE1, TAGLN, TFPI2, IL18RAP, STC1, WSB2, CAPZA2, MT1F, PIM2, TLR4, ZNF35, BBS10, ABRAXAS1, STX12, ZNF514, TREM1, TYROBP, PFKFB3, NSL1, DCSTAMP, PDK4, ATP1B3, YBX3, AKAP9, PSD3, TAS2R13, NPC1, CASP6, USF3, MCL1, RABGEF1, NUFIP2, PRKAB2, E2F4, SIGLEC9, ADAMTS16, SNRPB, SNCA, TLR7, HIP1, MAP4K5, IFT57, PHLDA1, ADGRE2, SEC14L1, PDE4B, CDH5, GTF2H3, PTGS2, GLRX, CBFA2T2, ZNF529, HSPA13, PLEKHB2, RPL26, SLC25A51, LYVE1, FARSB, TNRC6A, SLA, MT1HL1, CALU, STX7, PIM1, PANX1, RAB3IP, NHSL1, CECR2, STX11, SCAPER, NKTR, LPL, GPATCH4, SLC25A27, ZNF248, MAK16, MT1M, SLC71A1, MOGAT1, PLOD2, MYCL, ATP2B1, PPAT, HCK, MAGI3, WDR77, SLC30A6, SLC11A1, TPST1, HMOX1, SLC46A3, ITGB3, IL1RN, C1QB, ZNF257, ZNF717, TPP1, IL33R, PEA15, SLC44A2, RASSF2, S1PR1, BLOC1S6, BCL6, SERPINE1, ZNF263, MAP2K1, TEX10, RALB, SELL, YKT6, CRP, TGFB1, CRISP3, UTRN, EZR, FCN3, SLC31A2, UTP3, VNN2, NAGK, SHOC2, POLR3C, PDLIM1, CYTIP, TCP1, TNFRSF1A, FERMT3, EMCN, IL1RAP, TFRC, NFKB1, CR1, OSMR, BCL2A1, ELOC, TAS2R20, PRPS1, CD58, NDUFAB1, RGS18, C3AR1, PITPNC1, BZW2, ODC1, HECTD4, MPV17, LILRB2, PAK1IP1, URB2, PNRC2, SERPINB8, WDR36, IFNGR1, THBS1, YES1, PIGN, PKHD1, CCT2, RALGAPA2, COMMD6, HAVCR2, NDUFAF4, TNFRSF1B, RANBP6, HPRT1, KMT2A, MMD, TSLIG3A, FLVCR2, STRAP, TRMT10C, SLX4IP, ADAMTS4, RAB31, USP10, CCL2, RCOR3, MGAT4A, PGD, VPS13A, HAT1, G3BP2, GABPB1, RAB35, BRIX1, LCP2, CHI3L1, LTV1, HIF1A, RAB18, HNRNPAB, CPM, CCNL1, MAT2A, BYSL, GRK5, TIMD4, DNAJB1, S100A12, EIF6, ZNF367, ZNF91, CD68, TRAPPC4, TGM2, IMMP1L, RAB8B, SNRPD1, ITPKC, NCEH1, HDHD3, MXD1, PLK2, TAS2R10, EIF3J, PTPRE, CDK2, RHOB, RNPC3, UGCG, COBLL1, MT2A, PVR, METTL5, HCAR2, STIP1, SDE2, NAA50, CYRIA, LIPN, RPL7A, MPC2, ITGB2, GLIPR2, CASP7, ZBTB21, IRF8, TSPAN2, MT1X, PSTPIP2, SPRY2, NEU1, PHB2, BAK1, DBT, CDC42SE2, DDX21, POLR1C, HSPB8, IPO5, TTPAL, INPP1, MED28, CHSY1, TNFRSF9, EPAS1, PPP1R9A, TIPARP, UFM1, CHRD, TBC1D15, TMTC3, GJA1, RAP1A, TET1, GRN, VPS26A, RAN, PPP2R2A, IL1R1, CFHR2, LILRB1, PNRC1, SRFBP1, SRGN, PPP2CB, DBF4, DIMT1, NEK10, GNL2, IRAK3, WDR13, ECHDC2, BRMS1L, RAB27A, SELENOT, TNFRSF10D, MMP9, PHF8, IL4R, IL10, MTMR4, SLC7A5, SLC35A3, BPI, MT1B, SAT1, KLHL6, NANS, MT1E, MT1G, SNRNP27, NOLC1, SAMSN1, GMFB, FUNDC2, BACH1, MAPK6, NUP37, RNASE2, PIGA, THBD, DECR1, PGM3, KLF15, FCER1G, CETP, ARFGAP3, FTL, UPP1, CGN, SHPRH, ZMYM3, AEN, ERBB3, RIPOR2, RNF6, TSR1, ILF2, CFP, TRANK1, OGFOD1, PTX3, RRN3, DCUN1D5, SLC6A6, TOR1A, RBM7, MYO5C, GCLM, BZW1, CEBPA, SERPINB9, UTP4, CTTNBP2, ZNF267, RALGDS, VDAC2, RIOK1, EMP1, WDR1, ZKSCAN1, TFAM, HLA-DMB, SMU1, MTHFD2, FPR2, PMAIP1, COPS8, DKC1, BLOC1S2, METTL23, MRTO4, IL2RA, ENO1, RAC2, PSMD7, EXT1, RPS6KA5, EIF4E2, SYTL3, MT1H, SLC30A10, SOCS3, ETV3, CCL18, IDI1, HAS2, LAPTM5, LONRF1, SERTAD1, SCCPDH, FPR1, MYC, SLC22A24, TMEM71, CD93, ERCC1, CSF1R, HIGD1A, FBXO5, RAB21, SEMA4B, HMGCR, YRDC, SUCO, M6PR, WDR43, BIRC3, CD53, POLR1B, THEMIS2, MAFF, LRRC59, ISG15, ZNF385B, GTF2H5, HSP90AA1, WDR44, SOCS2, TNFAIP6, GTF2B, DNAJB5, FOXP2, SPAG1, FCAR, UBASH3B, SBDS, DPM1, EIF5, ATP6V1B2, ATF4, HK2, SELENOP, SLC2A3, CBFB, DKK1, MOB1A, SRXN1, CREM, MED10, MRPL47, RRAGC, ADGRE1, ME2, MLF1, CDC37L1, KPNA2, S100A9, BCL3, IVNS1ABP, RBMS1, IPO7, SELP, TCN2, TMEM43, ZYX, JMY, RAPH1, FGR, HCAR3, KLF4, CEBPZ, LILRA2, HCLS1, PLEKHF2, E2F3, PLIN3, YME1L1, SLC35D1, MPEG1, COPS2, PLBD1, ALMS1, RNF43, ITPRIP, SDC4, CHUK, ATP5MK, CCR1, ADGRE3, LYAR, ETF1, KRT18, MAP1LC3B, FCGR2A, CTSL, NIFK, VAPA, S100A8, GCA, NDUFA1, NAA15, EIF1AX, MAGI1, LBP, DLAT, RORC, SLC2A1, CLEC5A, REXO2, EVC, SMYD3, MPZL2, RABGGTB, NECAP1
